Paper: PMC3822818
Gene lists read by software from the paper's tables and supplementary files (Rummagene). Names were converted to human gene symbols, whatever the organism studied; row order is not kept.

Column: jcmm0017-0657.nxml--Gene_symbol
Caption: identify endogenous trapped genes. A list of the ten identified genes is presented in **Table 1**  Genes identified from lithium-resistant cell colonies and the properties of their gene trap integrations/splice junctionsMED10MSI2NRG1FRRS1LOC401164AGBL4 (CCP6)LPHN2
Genes (5): ADGRL2 FRRS1 MED10 MSI2 NRG1
